Paper: PMC10317172
Gene lists read by software from the paper's tables and supplementary files (Rummagene). Names were converted to human gene symbols, whatever the organism studied; row order is not kept.

Column: BST-51-995.nxml--Gene
Caption: XRCC1 and ALC1 has already been demonstrated to sensitise cells to PARPi treatment [114,159,160] (**Table 1**)  Effects of changes in activity of ADPr regulators or binders on response to PARPiPARGARH3PARP1PARP2ALC1HPF1XRCC1
Genes (6): ADPRS HPF1 PARG PARP1 PARP2 XRCC1
